Gene lists read by software from the paper's tables and supplementary files (Rummagene). Names were converted to human gene symbols, whatever the organism studied; row order is not kept.

Genes (743): A1CF, AASS, ABCC3, ABCG1, ABHD2, ABL2, ACOT11, ACOT4, ACTR3C, ACY3, ADAM11, ADAM8, ADAMTS17, ADAP1, ADCY4, ADGRB2, ADGRG1, ADGRG5, ADPRM, ADRA1B, ADRA2A, AFAP1L2, AGMAT, AGR2, AGT, AIFM3, AKR1C1, AKR1C4, AKR7L, AMOTL1, ANK2, ANKRD33B, ANKRD40CL, ANKRD44, ANKS4B, ANO1, APBB1, APH1B, APLF, APOH, AQP1, AQP3, AQP7, ARHGAP22, ARHGAP24, ARHGAP27, ARHGAP31, ARHGAP4, ARHGEF10L, ARHGEF19, ARHGEF38, ARMC12, ASAP3, ASB13, ASCL2, ASPHD2, ASPRV1, ASRGL1, ATP2A3, ATP2C2, ATP8B3, AVPR2, B4GALNT2, B4GALT6, BAAT, BARX2, BATF3, BCAS1, BCL2A1, BCL2L15, BDH2, BEST4, BEX3, BICDL1, BIN2, BMP1, BOLA1, BRI3BP, BTBD16, BTN1A1, BTNL3, BTNL9, C11orf21, C11orf42, C15orf62, C16orf54, C1QL4, C1QTNF3, C1QTNF8, C1orf116, C2, C20orf202, C3AR1, C5orf52, C6orf58, C7orf57, C8orf58, C9orf152, C9orf50, CA9, CACNA2D1, CACNA2D4, CACNB4, CALCRL, CALD1, CALHM3, CALML3, CALML5, CAPN12, CAPN8, CASZ1, CATSPERE, CBARP, CBLN1, CBR3, CC2D2A, CCDC154, CCDC198, CCDC88A, CCL14, CCL15, CCL23, CCL24, CCNI2, CD19, CD24, CD46, CD48, CD6, CD69, CDC50B, CDH16, CDHR3, CDK17, CELA3A, CELA3B, CEMIP, CEP112, CEP85L, CERCAM, CFAP58, CFAP92, CFL2, CHST4, CHSY3, CIBAR1, CIMAP2, CIMIP2C, CLDN9, CLEC2B, CLRN3, CNN3, CNTNAP1, COL4A4, COPZ2, CPT1A, CRIM1, CRIP1, CRTAP, CRYBB2, CSRP2, CTSL, CXCR3, CXXC5, CYP2C18, CYP2C19, CYP2U1, CYP2W1, CYP3A4, CYP4F11, CYP4F12, CYP4F3, DACT3, DCST2, DEGS2, DENND5A, DEPDC7, DIP2C, DISP2, DLL4, DNAJA4, DNAJB13, DNAJB4, DNAJB5, DPEP1, DPF1, DPP7, DQX1, DRAM1, DUOX1, DUSP5, DYNC2H1, DYRK3, DZIP1L, EBF4, EBI3, EDN3, EFCC1, EFNB1, EGFL7, ELMO3, ELN, EMX1, EN1, ENAH, EPB41L3, EPHB3, EPN3, EPS8L3, ERFE, ERLN, ERMP1, ESRP1, ETNK2, EVI5, EXOC3L4, EXOC6B, F12, F8A1, FAAH, FAIM2, FAM110C, FAM124A, FAM151A, FAM156B, FAM161A, FAM171B, FAM221B, FAM229B, FAM234B, FAM3D, FAXC, FBXO39, FBXO47, FCGRT, FER, FERMT1, FGF9, FGFR3, FGFR4, FKBP14, FKBP7, FMNL2, FOXF1, FTCDNL1, FUT7, FXYD1, FXYD2, FZD2, FZD4, GAA, GAB2, GABARAPL1, GABBR1, GABRE, GAL3ST1, GARNL3, GAS2, GBP4, GCHFR, GCNT3, GDF11, GJB1, GJB3, GJB4, GJC1, GMPR, GNMT, GPR137B, GPR4, GPSM1, GPT, GPX2, GPX8, GRAMD2A, GRAP, GRB7, GUCA2A, GXYLT2, H2AC19, H2BC11, H2BC12, H3C11, H3C13, H3C3, H3C8, H4C11, H4C13, HACD1, HACE1, HAVCR1, HDAC4, HDAC9, HEG1, HENMT1, HERC5, HES7, HGD, HIP1, HKDC1, HMGCS2, HNF1A, HNF4A, HOOK3, HOXC12, HTR1D, HTRA1, ICAM1, IFI6, IGFBP4, IGLL5, IGSF23, IKBIP, IL12A, IL17RE, IL22RA1, IL7, ILDR1, IMPA2, IQCN, ITGA5, ITGAX, ITGB4, IYD, JAZF1, KALRN, KAT2B, KCNJ3, KCNN1, KDF1, KIAA1671, KLHDC8B, KLHL31, KLK3, KLK6, KLK8, KRT13, KRT14, KRT16, KRT18, KRT19, KRT3, KRT35, KRT6B, KRT6C, KRT75, KRT76, KRT78, KRT79, KRT8, KRT9, LAD1, LAT, LAX1, LCA5, LCP1, LEF1, LFNG, LGALS9, LGALS9B, LGALS9C, LIN7A, LLGL2, LMOD1, LMOD3, LOC400499, LRG1, LRMDA, LRP12, LRP3, LRRC10B, LRRC3, LRRC36, LRRC66, LTBP1, LYZ, MAN1C1, MAOB, MAP2, MAP3K8, MAPK15, MARCKS, MARK4, MARVELD2, MARVELD3, MAST1, MCOLN2, MCOLN3, MFAP3L, MFGE8, MIA2, MIOX, MITF, MNX1, MOGAT3, MOSPD1, MPL, MPP2, MPZ, MSLN, MT2A, MTMR7, MTMR9, MTSS1, MUC3A, MUC3B, MUC5B, MVD, MYADML2, MYBPC1, MYCBPAP, MYH10, MYH14, MYLK4, MYO1A, MYO5A, MYO5C, MYOM3, NAB2, NATD1, NAV3, NCAM2, NCS1, NET1, NFKB2, NFKBIE, NHERF1, NINJ2, NIPAL2, NKIRAS1, NLGN2, NNAT, NOTCH1, NOXO1, NPAS1, NPC1L1, NPFFR1, NPSR1, NR0B2, NRXN3, NTN1, NTSR1, NUP62CL, OASL, ODAD4, OIP5, OPTN, OR2AG2, OR2B6, OSBPL10, OSBPL1A, P2RX5, P2RY4, PADI1, PANK1, PARD6G, PBK, PCBP4, PCDH1, PCOLCE, PCP2, PCSK5, PCSK9, PDE2A, PDGFRL, PDLIM2, PDZK1, PGC, PHGR1, PI16, PIK3AP1, PIK3R3, PIP4P2, PIWIL1, PKD1L1, PKD2, PKHD1, PKP1, PLA2G2A, PLA2G2F, PLA2G4F, PLAT, PLCH2, PLD2, PLEKHA6, PLEKHA7, PLEKHB1, PLEKHD1, PLEKHG7, PLEKHO1, PLK5, PLXNB1, PNMT, POFUT3, POU2AF2, POU6F1, PPM1K, PPP1R15A, PPP2CB, PPP2R5B, PPP4R4, PRAP1, PRB2, PRICKLE4, PRKD1, PROB1, PROC, PROM1, PROX1, PRR15, PRR15L, PRRG2, PSD2, PSD4, PTPRE, PXK, QKI, R3HDML, RAB11FIP5, RAB15, RAB3IL1, RAB8B, RASGEF1B, RASGRP2, RASSF10, RASSF6, RASSF8, RBBP8NL, RBM47, RETREG1, RGS14, RHBDL3, RHOQ, RHOXF1, RILPL1, RIMBP2, RINL, RNASE13, RNF122, RNF128, RNF144A, RNF43, ROBO3, ROBO4, RORC, RPL22L1, RPS6KL1, RRAGD, RSPH14, S100A4, S100A5, S1PR2, S1PR4, SACK1B, SACK1E, SAMD10, SAT2, SAXO4, SCARA3, SCT, SCUBE2, SCX, SDCBP, SELENON, SEMA4C, SEMA4F, SERPINA4, SERPINB5, SERPINF2, SFRP4, SFRP5, SFTA2, SFTPA2, SGK2, SGSH, SGTB, SH2D3C, SH3RF3, SHANK3, SHH, SHISA4, SHOX2, SIGLEC10, SLAIN1, SLAMF7, SLC1A7, SLC24A3, SLC25A37, SLC26A11, SLC26A9, SLC27A3, SLC29A4, SLC39A5, SLC40A1, SLC43A2, SLC44A4, SLC6A19, SLC6A3, SLC7A10, SLC7A2, SLC7A7, SLCO2B1, SLX1A, SMAD6, SMIM5, SMOC2, SMPD1, SMPD3, SNCAIP, SNORC, SNX20, SNX24, SNX25, SOD3, SORBS3, SOWAHA, SOX15, SOX30, SP5, SP6, SPACA4, SPIN2A, SPIRE1, SPN, SPNS2, SPNS3, SPRR1A, SPRR1B, SPRR3, SPTBN5, SRL, SRPX, SSTR1, SSUH2, STARD9, STK39, SULF2, SULT2B1, SUN3, SUSD4, SYNE1, SYT11, SYT13, SYT8, TAC3, TACR2, TAS2R31, TAS2R38, TAS2R45, TBX10, TBX2, TCEAL3, TCF21, TFEB, TGFB1, THEM5, THEM6, TINAGL1, TLE2, TLX1, TM4SF4, TM4SF5, TMC4, TMC5, TMC7, TMEM125, TMEM132A, TMEM150B, TMEM163, TMEM191B, TMEM238, TMEM45A, TMEM98, TMIGD1, TMOD2, TMPRSS2, TMT1B, TNNI1, TNNI2, TNNT2, TNS4, TOB1, TOX2, TOX3, TPM2, TPPP3, TPST1, TREML2, TREX2, TRIM29, TRIM47, TRIM59, TRPC1, TSPAN15, TSPAN4, TST, TTBK1, TTC22, TTLL10, TTLL7, TUBB2A, UBXN10, UMODL1, UPK3B, UPP1, USH1C, UST, VASH2, VAV1, VNN2, VRTN, VSIR, VWA1, WFDC2, WFIKKN1, WHRN, XAF1, XAGE3, YBX2, ZBP1, ZBTB7C, ZC3H12C, ZDHHC2, ZFAND4, ZFHX2, ZFP14, ZFP36L2, ZNF112, ZNF14, ZNF221, ZNF222, ZNF233, ZNF345, ZNF420, ZNF441, ZNF462, ZNF567, ZNF568, ZNF618, ZNF701, ZNF860, ZNRF2, ZNRF3
Column: 41540_2017_16_MOESM8_ESM.xlsx-S5_Gene_Expression_Analyses-GENE_1
Caption: comprises 38 species and 103 parameters, implemented as a system of differential-algebraic equations (Tables **S1**)  Supplementary Tables S1-S11

Paper: PMC5460205
